Paper: PMC5390115 (part 22 of 38)
Source: Rummagene, which extracts columns of genes from supplementary tables. Genes are given as human symbols even where the study used another organism, and not in the table's order.

Column: mmc5.xlsx-H1-EC1-Unnamed_19
Genes (1391): A4GALT, ABAT, ABCA13, ABCA2, ABCA8, ABCA9, ABCC3, ABHD14B, ABI3BP, ABTB1, ACOX2, ACSL1, ACSM5, ACTA1, ACTC1, ACTG2, ACTN2, ACY1, ADAM12, ADAM33, ADAM8, ADAM9, ADAMTS1, ADAMTS12, ADAMTS14, ADAMTS15, ADAMTS2, ADAMTS5, ADAMTS6, ADAMTSL1, ADAMTSL4, ADAMTSL5, ADARB1, ADCY6, ADCY9, ADGRB2, ADM, ADM2, AEBP1, AFAP1, AFF3, AGAP4, AGMO, AGPAT3, AGTR1, AHNAK2, AHRR, AJAP1, AK4, AK5, AKR1C1, AKR1C2, AKT2, ALCAM, ALDH1A3, ALDH1L2, ALDH3B1, ALDOC, ALPK1, ALPK2, ALPL, AMIGO1, AMIGO2, AMPD3, ANGPT1, ANGPTL1, ANGPTL4, ANKH, ANKRD34A, ANKRD35, ANKRD37, ANPEP, ANTXR1, AOX1, APCDD1L, APLP1, APOD, APOL6, AREG, ARHGAP10, ARHGAP20, ARHGAP22, ARHGAP6, ARHGEF25, ARHGEF40, ARHGEF5, ARID5B, ARL4C, ARLN, ARMH4, ARNT2, ARPP21, ARRDC4, ARSI, ARSJ, ARSL, ASB5, ASIC1, ASNS, ASPH, ASPHD1, ASS1, ASXL3, ATL1, ATOH8, ATP10A, ATP10D, ATP1A2, ATP5MF-PTCD1, ATP6V1B1, ATP6V1G2, ATP8B1, ATRNL1, AVPI1, AXL, B3GALT2, B3GNT5, B3GNT9, B4GALNT1, B4GALNT4, B4GALT4, BACE1, BACH1, BAIAP2L1, BDKRB1, BDKRB2, BDNF, BEND6, BEST1, BGN, BHLHE41, BICC1, BIRC3, BIVM-ERCC5, BLVRA, BMP1, BMPR1A, BMPR1B, BNC2, BNIP3, BNIP3L, BOC, BORCS8-MEF2B, BRSK1, BST1, BTN3A3, C10orf90, C11orf24, C14orf132, C17orf107, C1QTNF1, C1QTNF7, C1R, C1S, C2orf72, C3orf52, C5, C5orf63, C6orf132, C7, CA11, CA12, CA9, CABP1, CACNA1A, CACNA1C, CACNA1H, CACNA1S, CACNA2D1, CACNB1, CADPS, CALD1, CAMK1D, CAMK2A, CAMK2N1, CAND2, CAPN5, CARD16, CARNS1, CASP1, CASQ2, CATSPERT, CBLN3, CBR1, CBR3, CCBE1, CCDC144A, CCDC190, CCDC3, CCDC8, CCDC80, CCDC89, CCDC9B, CCL20, CCL28, CCN1, CCN2, CCN4, CCND2, CD248, CD302, CD4, CD44, CDC50B, CDCP1, CDH11, CDH15, CDH4, CDH6, CDK14, CDK15, CDK6, CDKN2A, CDKN2C, CDX1, CEBPB, CEBPD, CELSR2, CEMIP, CEND1, CEP170B, CERCAM, CERKL, CFAP300, CFB, CFD, CFH, CHPF, CHRNA1, CHRND, CHRNG, CHST2, CIART, CISH, CITED2, CKM, CLDN1, CLDN11, CLEC3B, CLIC3, CLIP3, CLIP4, CLMN, CLMP, CLSTN2, CLTCL1, CLU, CMKLR1, CMTM4, CNIH2, CNN1, CNR1, CNTN3, COL10A1, COL11A1, COL12A1, COL16A1, COL1A1, COL1A2, COL21A1, COL22A1, COL24A1, COL3A1, COL5A1, COL5A2, COL5A3, COL6A1, COL6A2, COL6A3, COL7A1, COL8A1, COL8A2, COMT, COPZ2, CORIN, CORO7-PAM16, COX7A1, COXFA4L2, CPA4, CPE, CPEB2, CPED1, CPNE7, CPQ, CPT1A, CPZ, CRABP2, CRACR2A, CRISPLD2, CRYAB, CRYBB2, CSAG1, CSDC2, CSF1, CSPG4, CST1, CST3, CTF1, CTHRC1, CTIF, CTSF, CTSK, CTSO, CX3CL1, CXCL12, CXCL6, CXCL8, CYB5R2, CYBRD1, CYGB, CYP1B1, CYP26B1, CYP2U1, CYS1, CYTH3, DAAM2, DAB2, DACT3, DCBLD2, DCDC2, DCHS2, DCN, DDIT4, DDR1, DDR2, DDX43, DDX60, DENND2A, DENND6B, DES, DGKI, DHRS3, DHX58, DIP2C, DIRAS1, DIRAS2, DKK1, DKK3, DLG3, DLG5, DMD, DNAH11, DNAJB4, DNAJC12, DNAJC15, DNAJC25-GNG10, DNM1, DOCK11, DOCK5, DOCK7, DPF3, DPP4, DPP7, DPYSL4, DSEL, DSP, DTX3, DUSP10, DYNC2H1, EBF1, EBF2, EBF4, ECM1, ECM2, EDIL3, EDNRA, EFCAB3, EFEMP2, EFHD1, EFS, EGFR, EGR1, EHD3, ELFN1, ELFN2, ELN, EMILIN1, EMILIN2, EMILIN3, EMP3, ENDOD1, ENO2, ENOX1, ENPP1, EPB41L3, EPHA3, EPHA7, EPHB2, EPHB6, EPOP, EPS8, EPS8L2, EPSTI1, ERBB2, EREG, ERICH5, ERRFI1, ESPNL, EVC, EVI5L, EXTL1, EYA4, F10, F13A1, F3, FAH, FAIM2, FAM131B, FAM131C, FAM13A, FAM162A, FAM167A, FAM180A, FAM20C, FAM53A, FAP, FAT1, FAT3, FBLN2, FBLN5, FBN1, FBXL16, FBXO2, FBXO32, FBXO41, FBXO44, FBXO6, FERMT1, FGF1, FGF11, FGF14, FGF5, FGF7, FGFRL1, FGGY, FHL1, FHL2, FIBCD1, FIBIN, FKBP11, FLG, FLT3LG, FLVCR2, FMN1, FMN2, FMO3, FMOD, FN1, FNDC10, FNDC5, FOXC1, FOXC2, FOXD1, FOXF1, FOXF2, FOXL1, FOXO3, FOXP2, FOXQ1, FRMD6, FST, FSTL1, FSTL3, FTH1, FUCA1, FZD2, FZD7, FZD9, GABBR2, GABRA2, GADD45B, GALNT10, GALNT15, GALNT2, GALNT3, GALNT5, GAREM1, GAREM2, GARNL3, GAS1, GAS6, GAS7, GASK1A, GATA6, GBE1, GBP1, GBP3, GCK, GCNT1, GDF5, GDNF, GEM, GFPT2, GFRA1, GGT1, GGT5, GGT7, GGTLC2, GHR, GIPC2, GJB2, GLI1, GLI2, GLIPR1, GLIPR2, GLIS1, GLIS2, GLIS3, GLRB, GLT8D2, GLYATL1, GNAZ, GNG12, GOLGA8A, GOLGA8B, GP1BB, GPAT2, GPC1, GPC6, GPER1, GPM6B, GPNMB, GPR153, GPR155, GPR156, GPR176, GPR39, GPRASP1, GPRC5A, GPSM1, GRAMD2B, GREM1, GRIN2A, GSTM2, GSTM5, GSTT2, GTF2IRD2B, GXYLT2, H2BC18, HAS2, HCAR1, HCN2, HDDC2, HECW1, HEG1, HGF, HHIP, HIC1, HILPDA, HIPK2, HLA-B, HRH1, HS3ST3A1, HSD3B7, HSF4, HSPA12A, HSPB3, HSPB6, HSPB7, HTR2B, HTRA1, IAH1, ICAM5, IFI27L2, IFI44, IFI44L, IFIT1, IFIT2, IFIT3, IFIT5, IFITM1, IFITM10, IGDCC4, IGF2, IGFBP1, IGFBP4, IGFBP7, IGFN1, IGIP, IHO1, IKZF2, IL11, IL1R1, IL34, IL7R, INA, INHBA, INHBE, INMT, INPP4B, INSC, INSR, IP6K3, IQSEC2, IQSEC3, IRAG1, IRF1, IRF2BPL, IRS1, IRS2, IRX2, IRX3, IRX5, ISLR, ITGA10, ITGA11, ITGA3, ITGA4, ITGA7, ITGA8, ITGB3, ITGB4, ITGBL1, JAKMIP2, JAM2, JAZF1, JDP2, JMJD7-PLA2G4B, JSRP1, KANK2, KCNA1, KCNAB3, KCNE4, KCNIP3, KCNJ12, KCNJ6, KCNK2, KCNMA1, KCNN4, KCNQ3, KCNS1, KCNT2, KCTD11, KCTD16, KDELR3, KIAA1614, KIAA1755, KIF5A, KIFC2, KIRREL3, KLF10, KLF12, KLF4, KLF9, KLHL29, KLHL35, KLHL41, KLRC2, KLRC3, KLRC4-KLRK1, KRABD1, KREMEN1, KRT34, KRT7, KRTAP1-5, L1CAM, LAMA1, LAMA2, LARP6, LAYN, LCE2A, LCNL1, LDHA, LDHD, LGALS1, LGALS3, LGALS3BP, LGR4, LGR5, LHFPL6, LIF, LIMS2, LIN7A, LMCD1, LMO7, LMOD1, LNPK, LOC728392, LOX, LOXL1, LOXL2, LOXL3, LOXL4, LPAR1, LRIG1, LRP1, LRP11, LRP3, LRP4, LRP5, LRRC1, LRRC17, LRRC8E, LRRN3, LRRN4CL, LRRTM3, LSAMP, LTBP1, LTBP3, LTBP4, LUM, LY6E, LY6K, LYNX1, LYPD1, LZTS1, MAB21L2, MAGEA12, MAGED4B, MAGI2, MAMDC2, MAN1A1, MAN2B2, MAOA, MAP1A, MAP2, MAP3K14, MAP3K20, MAP3K5, MAP3K7CL, MAP6D1, MAP9, MAPK10, MAPRE3, MARVELD2, MATN2, MATN3, MBP, MDGA1, MEDAG, MEGF10, MEIS3, MELTF, MEOX2, MEST, MET, METRNL, MFAP4, MFGE8, MGARP, MGAT3, MGLL, MGMT, MICAL1, MICAL2, MICOS10-NBL1, MLPH, MMP19, MMP2, MMP23B, MN1, MNMIP1, MOK, MORC4, MOXD1, MPP2, MPP7, MR1, MRAS, MRC2, MRGPRF, MSC, MSRB3, MSTN, MT1A, MT1E, MT1G, MT1X, MT2A, MT3, MTCL1, MTMR11, MUC1, MUSK, MVP, MXRA5, MXRA8, MYBL1, MYBPH, MYC, MYF5, MYH3, MYH7, MYH8, MYL1, MYL11, MYL9, MYO18B, MYOCD, MYOD1, MYOF, MYOG, MYOM1, MYPN, NAALADL1, NAALADL2, NACAD, NAGS, NALCN, NAV1, NAV2, NBL1, NBPF10, NBPF3, NCAM2, NCKAP5, NCOA7, NDRG1, NEB, NECAB3, NEDD9, NEFM, NEGR1, NEXN, NFATC4, NFIA, NFIC, NFIX, NGEF, NHS, NIBAN1, NID2, NIM1K, NIPAL3, NKAPL, NKX6-1, NLGN2, NLRC5, NLRP10, NOL3, NOTCH2, NOTCH3, NPAS1, NPAS2, NPNT, NPR3, NPTX1, NPW, NR2F1, NR4A2, NRBP2, NREP, NRK, NRN1, NRXN2, NRXN3, NT5DC3, NTM, NTN4, NTRK3, NUPR1, NXPH4, NYNRIN, OBSL1, OCA2, OLAH, OLFM2, OLFML1, OLFML2A, OPLAH, OPTN, OSBPL5, OSBPL6, OSMR, OSR1, OSR2, OXTR, P2RX6, P3H2, P4HA1, P4HA2, P4HA3, PABPC1L, PAG1, PAK1, PALLD, PALM2AKAP2, PAMR1, PANX1, PANX2, PAPLN, PAPPA, PAQR5, PARP10, PARP3, PARP8, PAX8, PC, PCBP3, PCDH18, PCDH9, PCDHGA11, PCDHGA12, PCDHGA2, PCDHGA3, PCDHGA4, PCDHGA5, PCDHGA6, PCDHGA7, PCDHGA9, PCDHGB3, PCDHGB5, PCED1B, PCOLCE, PCSK1N, PCSK5, PCSK9, PDCD1LG2, PDE4A, PDE4DIP, PDE5A, PDE7B, PDE8B, PDGFC, PDGFRA, PDGFRB, PDGFRL, PDK1, PDLIM1, PDLIM4, PDZD4, PDZRN3, PELI3, PERP, PEX2, PFKFB4, PGAP3, PGM1, PGM5, PHETA2, PHKA1, PIANP, PID1, PIK3R2, PIP4K2C, PIP5KL1, PKDCC, PKNOX2, PKP1, PLA2R1, PLAAT4, PLAC9, PLAT, PLAUR, PLCB4, PLCE1, PLCH2, PLD6, PLEKHA2, PLEKHA4, PLEKHG4, PLOD2, PLPP7, PLPPR2, PLPPR4, PLTP, PLXNB2, PMF1-BGLAP, PMM1, PNMA2, PNMA6A, PNMA8B, PODXL2, POMC, POSTN, PPARG, PPDPF, PPFIA4, PPFIBP2, PPL, PPP1R13L, PPP1R1B, PPP1R3C, PPP1R3G, PPP2R5B, PPP3CB, PRDM8, PRICKLE1, PRICKLE2, PRKAA2, PRKAR1B, PRKCA, PRKG1, PRPH2, PRR16, PRRT3, PRRX1, PRSS12, PRSS3, PRSS53, PSD3, PSD4, PSG4, PSMB8, PSMB9, PTGDR2, PTGDS, PTGER1, PTGER2, PTGER4, PTGES, PTGIR, PTGIS, PTGS1, PTN, PTPN3, PTPRJ, PTPRS, PTX3, PXYLP1, PYGB, PYGM, PYROXD2, QSOX1, RAB11FIP1, RAB20, RAB27B, RAB36, RAB3B, RAB40B, RAI2, RANBP3L, RAP1GAP2, RAPSN, RARB, RASL10B, RASSF4, RBM20, RBPJ, RCAN1, RCN3, RDH5, REEP2, RELN, RET, RETREG1, RGMB, RGS11, RGS4, RGS9, RHBDL2, RHOD, RIMS1, RIN1, RIPOR2, RNASEL, RND3, RNF150, RNF182, RNF207, RNF212, ROBO2, ROR2, RRAD, RSPH9, RUNX1, RUNX2, RWDD2B, RYR1, S100A6, S1PR2, S1PR3, SAMD9, SAMD9L, SCARA3, SCARF2, SCG2, SCG5, SCN2A, SCN5A, SCUBE3, SDC1, SDC2, SDC4, SDK1, SECTM1, SELENOM, SEMA3A, SEMA3B, SEMA3C, SEMA3D, SEMA4B, SEMA4F, SEMA4G, SEMA5A, SEMA6D, SEMA7A, SEPTIN4, SEPTIN5, SERPINA3, SERPINA9, SERPINE1, SERPINF1, SERTAD4, SFRP1, SFRP4, SGCA, SGCD, SGIP1, SGK1, SGMS2, SH2D4A, SH2D5, SH3KBP1, SH3RF3, SHANK2, SHD, SHISA2, SHOX2, SIRPA, SIX1, SIX2, SIX4, SLAMF8, SLC12A4, SLC14A1, SLC15A3, SLC16A12, SLC16A2, SLC16A4, SLC16A6, SLC1A1, SLC1A3, SLC20A2, SLC22A17, SLC22A5, SLC2A12, SLC30A10, SLC30A4, SLC35D1, SLC37A1, SLC38A4, SLC39A4, SLC39A6, SLC45A1, SLC4A3, SLC4A4, SLC67A1, SLC6A1, SLC6A15, SLC6A7, SLC6A8, SLC6A9, SLC7A14, SLC7A2, SLC7A5, SLC8A1, SLC9A5, SLFN11, SLFN5, SLIT3, SLITRK2, SLITRK5, SMAD3, SMAD7, SMARCA2, SMARCD3, SMIM3, SMO, SMOC1, SMPD1, SNAI2, SNAP25, SNED1, SNTA1, SNTB1, SOBP, SOCS5, SOD3, SORCS2, SOX9, SP100, SP110, SP140, SP140L, SPAG4, SPEG, SPESP1, SPIN2A, SPINK1, SPOCK1, SPON2, SPRED2, SPSB1, SPTBN4, SPTLC3, SQOR, SRGN, SRL, SRPK3, SRPX2, SSC5D, SSPN, SSTR2, ST6GALNAC2, STAMBPL1, STARD9, STAT4, STBD1, STC2, STEAP3, STIMATE-MUSTN1, STING1, STK17B, STMN3, STRA6, STX1B, STXBP6, SUGCT, SUSD2, SUSD5, SVEP1, SVIL, SYNC, SYNDIG1, SYNGR1, SYNGR3, SYNPO2, SYT12, SYT7, SYTL2, SYTL5, TAF7L, TAGLN, TANC2, TAP1, TAPBPL, TBC1D19, TBC1D2, TBC1D8B, TBX15, TBX18, TBX2, TBX5, TCAF2, TCEA3, TCEAL7, TCF21, TCIM, TDRD9, TEAD1, TEAD3, TEF, TENM2, TENM4, TENT5A, TEX101, TFAP2C, TFRC, TGFB2, TGFB3, TGFBI, THBS2, THSD4, TIAM2, TICAM2, TIMP1, TIMP2, TIMP4, TIPARP, TLR2, TLR3, TMED7-TICAM2, TMEFF2, TMEM108, TMEM119, TMEM121, TMEM132B, TMEM132D, TMEM156, TMEM158, TMEM171, TMEM198, TMEM200A, TMEM200B, TMEM25, TMEM38A, TMEM45A, TMEM47, TMEM54, TMEM8B, TMT1A, TMTC1, TNC, TNFRSF12A, TNFRSF19, TNFRSF6B, TNFSF18, TNNC1, TNNC2, TNNI1, TNNT1, TNNT2, TNNT3, TNS1, TOM1L1, TOX, TPBG, TPI1, TPM2, TRAM2, TRHDE, TRIB2, TRIM14, TRIM22, TRIM4, TRIM55, TRIM62, TRNP1, TRPA1, TRPC4, TRPC6, TRPV3, TSC22D3, TSHZ3, TSLP, TSPYL5, TTC39B, TTC39C, TTYH2, TUB, TWIST1, TWIST2, TXNIP, TXNRD3, UAP1, UAP1L1, UBA7, UBASH3B, UCN2, UGCG, UNC93B1, USP6, VASN, VAX2, VCAM1, VCAN, VDR, VEGFA, VEGFC, VGLL3, VIPR1, VKORC1, VLDLR, VPS37D, VSIG10L, VSTM4, VWA1, WDR91, WLS, WNT16, WNT2B, WNT5A, WNT5B, WWC1, XAF1, XIRP1, YAP1, ZBTB16, ZBTB21, ZBTB38, ZBTB47, ZCCHC24, ZFHX3, ZFHX4, ZFP3, ZHX3, ZIC1, ZIC2, ZIC4, ZIC5, ZNF239, ZNF25, ZNF385D, ZNF395, ZNF397, ZNF439, ZNF454, ZNF469, ZNF485, ZNF502, ZNF503, ZNF528, ZNF559-ZNF177, ZNF655, ZNF662, ZNF804A, ZNF880, ZP1, ZP3, ZSWIM5

Column: mmc5.xlsx-HUV1-Unnamed_1
Genes (534): ABCA3, ABCB1, ABI3, ABLIM1, ACE, ACKR3, ACVRL1, ADAM15, ADAMTS1, ADAMTS18, ADAMTS4, ADAMTS5, ADAMTS9, ADCY4, ADGRF5, ADGRG1, ADGRG6, ADGRL4, ADORA2A, AFAP1L1, AFDN, AGFG2, ALDH1A1, ALDH1A2, ALS2CL, ANGPT2, ANO2, ANXA3, APLN, APLNR, APOL1, APOL3, APOL4, ARAP3, ARFGEF3, ARHGAP18, ARHGAP25, ARHGAP27, ARHGAP31, ARHGAP4, ARHGDIB, ARHGEF15, ARHGEF26, ARID5A, ARRB1, ASB9, ASRGL1, ATP11A, B4GALT5, BACE2, BCAM, BCL2, BCL6B, BEND7, BMP6, BMX, BNC1, BST2, C1QTNF5, C1orf115, C1orf21, C2CD4B, CABLES1, CACNG6, CACNG8, CALCRL, CALM1, CARD11, CARD8, CASP10, CASP12, CBX2, CCDC69, CCDC85A, CCDC88C, CCL14, CCM2L, CCRL2, CD200, CD34, CD40, CD93, CDC14A, CDH13, CDH5, CDK17, CDYL2, CEMIP2, CEP68, CFI, CGNL1, CHN2, CHST1, CLDN14, CLDN5, CLDN7, CLEC14A, CLEC1A, CLMB, CLSTN3, CNKSR3, COBLL1, CPA3, CPNE5, CPNE8, CPXM2, CRACDL, CRIM1, CRIP2, CRISPLD1, CRTAC1, CSF2RB, CXCL16, CXCR4, CYB561, CYP1A1, DAPK1, DENND11, DENND3, DEPP1, DGKD, DIPK1B, DIPK2B, DLL4, DMTN, DOCK4, DOCK8, DOCK9, DOK3, DRC11, DYNLT5, DYSF, ECSCR, EDN1, EFEMP1, EFNA1, EFR3B, EGFL7, EHD4, EIF2B2, ELMO1, EMCN, EPB41, EPB41L4A, EPHB1, EPOR, EPS8L1, ERC2, ERG, ERV3-1, ESAM, ESM1, ETS1, EXOC3L1, EXOC3L2, EXOC6, F11R, F2RL3, FABP5, FAM107A, FAM124A, FAM124B, FAM219A, FAM241A, FAM78A, FERMT3, FES, FGD4, FGD5, FIGNL2, FKBP1A, FLI1, FLNB, FLT1, FLT4, FMNL3, FOXO1, FRMD4B, FUT1, FZD4, GABBR2, GARRE1, GASK1B, GATA2, GATA3, GBGT1, GCNT2, GDF3, GDPD5, GFOD1, GIMAP1, GIMAP1-GIMAP5, GIMAP2, GIMAP4, GIMAP6, GIMAP7, GIMAP8, GMFG, GNG11, GPIHBP1, GPR143, GPR160, GPR4, GPRC5B, GRAP, GRAPL, GRB10, GRPEL2, GSDMC, GSTM1, GSTT1, HCLS1, HECW2, HES2, HHEX, HID1, HLA-E, HLX, HOPX, HOXA10, HOXA11, HOXA7, HOXA9, HOXB7, HOXD1, HOXD3, HOXD4, HOXD8, HOXD9, HS6ST3, HSPA12B, HSPG2, HTRA3, HYAL2, ICA1, ICAM2, IFI27, IGF1, IL15RA, IL27RA, IL32, IL33, IL3RA, IL4I1, INPP5D, INSR, IQCJ-SCHIP1, IRAK2, ITGA6, ITPKB, ITPR3, IVNS1ABP, JAG2, JAK1, KANK3, KCNC4, KCNJ2, KCNK1, KCNN3, KDR, KIAA0040, KIAA1549L, KIAA1671, KIF19, KIF26A, KIT, KLF2, KLHL13, KLHL6, KLK6, KSR2, L3MBTL3, LAMA3, LAPTM5, LBH, LDB2, LDLRAD2, LGALS9, LHX6, LIMCH1, LIMK2, LIMS3, LLGL2, LMO2, LMTK1, LRRC70, LRRC8B, LRRK1, LXN, LYL1, LYN, LYVE1, MAFF, MALL, MANSC1, MAP3K11, MCAM, MECOM, MEGF6, MEIS2, MFNG, MFRP, MFSD6, MGAT4A, MGST2, MMP1, MMRN1, MMRN2, MPZL2, MTARC1, MYCN, MYCT1, MYO1D, MYO1E, MYO5C, MYRIP, MYZAP, N4BP3, NBEAL2, NEDD9, NFATC1, NFIB, NHERF2, NLRP1, NLRP2, NOD1, NOS3, NOTCH4, NOVA2, NOX4, NPDC1, NPR1, NR4A1, NR5A2, NRARP, NRG3, NRGN, NRROS, NUAK1, OAS2, OAS3, OIT3, OSBPL10, P2RY2, PALD1, PALMD, PANX2, PCDH1, PCDH10, PCDH12, PCDH17, PDE2A, PDE4B, PDE4D, PDGFB, PECAM1, PGF, PI16, PIGZ, PIK3C2B, PIK3CG, PIM3, PIR, PKD1L1, PKHD1L1, PKN3, PLCB2, PLCG2, PLD1, PLEKHG1, PLEKHG5, PLVAP, PLXNA2, PLXND1, PMCH, PNP, PODXL, PPM1F, PPP1R13B, PPP1R16B, PRCP, PREX2, PRKCH, PRMT2IP, PROCR, PROX1, PRR29, PTP4A3, PTPRB, PTPRE, RALA, RALGAPA2, RAMP2, RAPGEF1, RAPGEF2, RAPGEF3, RAPGEF4, RAPGEF5, RASAL3, RASGRP3, RASIP1, RASSF2, RASSF9, RELT, RESF1, RFLNB, RGCC, RGS5, RHOJ, RHPN1, RIMKLB, RNASE1, RNF122, RNF144B, RNF19A, ROBO4, RORA, RPH3AL, RPP25, RPS6KA2, RPS6KL1, S1PR1, SAMSN1, SASH1, SCARF1, SCHIP1, SCUBE1, SEC14L1, SEL1L3, SELE, SEMA3F, SEMA6B, SERPINB9, SH2D3C, SH3BP5, SH3TC1, SHANK3, SHE, SHROOM4, SHTN1, SIRPA, SIRPB2, SLC12A2, SLC18B1, SLC29A1, SLC2A6, SLC43A3, SLC7A1, SLCO4A1, SMAD1, SMN2, SNRK, SOX13, SOX17, SOX18, SOX7, SP6, SP8, SPAG1, SPNS2, SPTA1, SPTBN2, SPTBN5, SSH2, ST3GAL6, ST6GALNAC3, ST8SIA4, STAB1, STK32B, STX11, STXBP2, SULF1, SULF2, SVIP, SWAP70, SYBU, SYNGR2, SYNPO, TACSTD2, TAL1, TBC1D3C, TBC1D4, TCF15, TDRD10, TECPR1, TEK, TFEC, TGFBRAP1, THSD1, TIE1, TINAGL1, TIPE1, TIPE3, TLE2, TLL1, TM4SF1, TM4SF18, TM6SF1, TMCC3, TMEFF1, TMEM163, TMEM255B, TNFAIP1, TNFRSF11A, TNFRSF25, TNFRSF4, TNFSF10, TNFSF4, TSPAN15, TSPAN18, TTC13, UBE2J1, UNC13D, USHBP1, USP31, UTRN, VASH1, VEPH1, VIP, VSIG2, VWF, WSCD1, YPEL2, ZC3H12C, ZCCHC2, ZDHHC13, ZDHHC14, ZNF185, ZNF366, ZNF467, ZNF704, ZNF710, ZNF792, ZSWIM4

Column: mmc5.xlsx-HUV1-Unnamed_2
Genes (836): ABCA1, ABCA13, ABCC3, ABCC4, ABTB2, ABTB3, ACOX2, ACSS3, ACTA1, ACTA2, ACTC1, ACTG2, ACTN3, ADAM12, ADAM33, ADAMTS12, ADAMTS14, ADAMTS15, ADAMTS2, ADAMTSL4, ADCYAP1R1, ADGRB2, AFAP1L2, AFF3, AGTR1, AJAP1, AK5, AKR1C1, AKR1C2, ALDH1L2, ALDH3B1, ALPK2, ALPL, AMPD3, ANGPT1, ANK1, ANK2, ANK3, ANKH, ANKRD35, AOX1, APOBEC3C, APOBEC3G, APOC1, APOE, ARC, AREG, ARHGAP22, ARHGAP28, ARHGAP44, ARHGEF25, ARHGEF40, ARNT2, ARPP21, ARRDC4, ARSI, ASB2, ASS1, ATF3, ATP1A2, ATRNL1, B4GALT4, BAALC, BAIAP2L1, BDKRB1, BDKRB2, BDNF, BEGAIN, BEND5, BEND6, BHLHE41, BICC1, BMPR1A, BOC, BRSK1, C14orf132, C16orf89, C1QL1, C1QTNF1, C1QTNF7, C1R, C1S, C2, C21orf91, C7, CA12, CACNA1A, CACNA1C, CACNA1H, CACNA1S, CADM1, CADPS, CAMK1G, CAMK2A, CAP2, CASQ2, CCDC102B, CCDC68, CCDC8, CCN4, CCND2, CD248, CD4, CD44, CDC14B, CDC50B, CDH15, CDH6, CDK18, CDK20, CDKN1C, CDKN2B, CEBPB, CEBPD, CEMIP, CERKL, CFD, CHI3L1, CHPF, CHRD, CHRNA1, CHRND, CHRNG, CHST2, CIART, CILP2, CKB, CKM, CLCA2, CLDN11, CLEC3B, CLMP, CLSTN2, CMBL, CMKLR1, CNIH2, CNIH3, CNN1, COL11A1, COL13A1, COL14A1, COL15A1, COL16A1, COL19A1, COL1A1, COL1A2, COL22A1, COL26A1, COL3A1, COL5A3, COL6A1, COL6A2, COL6A3, COL7A1, COL9A2, COPZ2, COX7A1, COXFA4L2, CPA4, CPE, CPED1, CPNE7, CPQ, CPS1, CPXM1, CPZ, CRABP1, CRABP2, CREB3L1, CRISPLD2, CSDC2, CSPG4, CSRP2, CST1, CTSK, CTTNBP2, CXCL12, CYB5R2, CYBRD1, CYGB, CYP1B1, CYP3A7, CYS1, DAAM2, DACT1, DACT3, DBP, DCBLD2, DCC, DCLK1, DCN, DDR1, DDX43, DENND2A, DEPDC7, DES, DIPK1A, DIRAS1, DLG3, DNAI3, DNER, DNM1, DOCK11, DRP2, DSG2, DSP, DTX3, DUSP2, EBF2, ECM1, ECM2, EDA2R, EDNRA, EFHD1, EFS, EGFLAM, EGFR, EGR1, EGR2, ELFN2, ELN, ELOVL4, EMILIN1, ENO3, ENOX1, ENPP2, EPB41L4B, EPDR1, EPHA7, EPHB3, EPS8, EPS8L2, EPSTI1, EREG, ERRFI1, ESPNL, ETV1, EYA4, F10, F13A1, FABP3, FAH, FAIM2, FAM110B, FAM131B, FAM13A, FAM13C, FAM162B, FAM167A, FAM180A, FAM20C, FAP, FAT1, FBLN1, FBLN2, FBXO32, FGF1, FGF2, FGF5, FGF7, FIBCD1, FLRT3, FLVCR2, FMN2, FMOD, FNDC5, FOXC2, FOXD1, FOXF1, FOXF2, FOXL1, FOXP2, FOXQ1, FRZB, FSIP2, FST, FXYD6, FZD1, FZD2, FZD7, G0S2, GABRA2, GADD45B, GAL, GAL3ST4, GALNT5, GAP43, GAREM1, GAS1, GAS7, GBP3, GDF5, GDNF, GEM, GFPT2, GGT1, GGT7, GJB2, GLI1, GLI2, GLIS1, GLT8D2, GPC1, GPC4, GPC6, GPM6B, GPNMB, GPR39, GPRASP1, GPRC5C, GPX7, GRAMD2B, GREM1, GRIA4, GSTM2, GSTM5, GXYLT2, GYG2, H2AC6, H2BC5, HAS2, HCN2, HDDC2, HECW1, HEPH, HEYL, HGF, HOXB5, HRC, HS3ST3A1, HS3ST3B1, HSPA12A, HSPB6, HSPB7, ICAM5, IFI30, IFI44L, IFITM1, IFITM10, IGDCC4, IGF2, IGFBP1, IGFBP3, IGFBP5, IGFBP6, IGFN1, IKZF2, IL11, IL1R1, INSC, IP6K3, IQSEC3, IRAG1, IRS1, IRS2, IRX3, ISLR, ISLR2, ITGA4, ITGA7, ITGA8, ITGBL1, ITM2C, JAKMIP2, JAM2, KAZALD1, KCNE4, KCNF1, KCNG1, KCNK2, KCNMA1, KIAA1614, KIAA1755, KLHL41, KLRC3, KLRK1, KREMEN1, KRT17, KY, L1CAM, LAMA1, LAMA2, LAMB3, LARGE1, LARP6, LCNL1, LDB3, LEF1, LGALS3, LGALS3BP, LIF, LITAF, LMOD1, LOC728392, LOXL1, LOXL3, LOXL4, LPAR1, LRATD1, LRFN5, LRIG1, LRP1, LRP1B, LRP4, LRRC17, LRRN3, LRRN4CL, LSAMP, LSP1, LTK, LUM, LY6E, LYNX1, LZTS1, MAB21L2, MACROH2A2, MAFB, MAGED4, MAGED4B, MAMDC2, MAN1C1, MANBA, MAP1A, MAP9, MAPK10, MAPK15, MEGF10, MEIS3, MEOX2, MEST, MFAP4, MGAT3, MGMT, MID1IP1, MLPH, MMP11, MMP3, MOXD1, MPP2, MRAS, MRGPRF, MSC, MSX2, MT1A, MT1E, MT1G, MT1M, MT1X, MT2A, MTCL3, MUC20, MUSTN1, MXRA5, MXRA8, MYBPH, MYH3, MYH8, MYL1, MYL11, MYL9, MYO18B, MYOCD, MYOD1, MYOG, MYOM1, NBL1, NCAM1, NDN, NDRG2, NEB, NECAB3, NEFL, NEFM, NEO1, NGFR, NHS, NIM1K, NKD2, NKX6-1, NOTCH3, NPC1L1, NPR3, NPTX1, NR1D1, NR1H3, NR2F1, NTM, NTN1, NTNG1, NTRK3, NUPR1, NXPH4, OLFM2, OLFML1, OLFML2A, OLFML2B, OLFML3, OSR1, OSR2, P2RX6, PABPC1L, PADI2, PAG1, PAK1, PALLD, PALM2AKAP2, PAMR1, PAPLN, PAPPA, PAQR5, PARD6G, PARP8, PCBP3, PCDH18, PCDHGA5, PCDHGC5, PCNX2, PCOLCE, PDE5A, PDE9A, PDGFC, PDGFRA, PDGFRB, PDZRN3, PEG3, PER3, PFKFB4, PGAP4, PHGDH, PHYHD1, PIANP, PID1, PIK3R2, PKDCC, PKIB, PKNOX2, PLA2R1, PLAAT4, PLAC9, PLCE1, PLCH2, PLEKHA4, PLIN2, PLPPR4, PLTP, PLXDC1, PMM1, POPDC3, POSTN, PPARG, PPARGC1A, PPFIBP2, PPL, PPP1R14A, PPP1R1B, PPP1R3C, PRDM8, PRG4, PRICKLE2, PRPH2, PRR16, PRRX1, PRSS12, PSD, PSD4, PTGDR2, PTGDS, PTGER2, PTGES, PTGFR, PTN, PTPN13, PTPN3, PTPRN, PWWP3B, PXYLP1, PYGM, PYROXD2, QPRT, RAB27B, RAB3IL1, RADIL, RANBP3L, RASL10B, RASL11B, RASL12, RASSF5, RBP1, RCOR2, RDH10, REEP2, RET, RGMA, RGS16, RGS17, RGS4, RIPOR3, RNF112, RNF150, RNF157, RNF212, ROBO2, ROR2, RRAD, RTL5, RTN1, RTN4RL1, RUNX1, RUNX2, RYR1, S100A4, S1PR2, S1PR3, SALL1, SALL2, SARDH, SATB2, SCG2, SCG5, SCN2A, SDC1, SDC2, SDK1, SECTM1, SELENOP, SEMA3A, SEMA3B, SEMA3C, SEMA5A, SEPTIN4, SERPINA3, SERPINE2, SERPINF1, SERPING1, SERPINI1, SETBP1, SFMBT2, SFRP1, SFRP2, SGCA, SGCD, SH3BP1, SHD, SHOX2, SIDT1, SIX1, SIX2, SIX4, SLC13A3, SLC16A12, SLC16A2, SLC16A6, SLC1A3, SLC22A17, SLC24A3, SLC2A12, SLC30A10, SLC38A4, SLC39A6, SLC4A3, SLC4A4, SLC67A1, SLC6A1, SLC6A12, SLC6A13, SLC6A15, SLC6A9, SLC7A14, SLC7A8, SLC9A3, SLC9A9, SLITRK2, SLITRK5, SLITRK6, SMAD7, SMARCD3, SMIM3, SMYD1, SNAI2, SNAP25, SNED1, SNTA1, SNTB1, SOD3, SORCS2, SOX11, SOX5, SOX6, SOX9, SPATA18, SPATS2L, SPEG, SPIN2A, SPIRE2, SPON2, SPTLC3, SRGAP3, SSBP2, SSC5D, SSPN, ST6GALNAC2, ST8SIA1, ST8SIA2, STAC3, STAMBPL1, STBD1, STC2, STEAP3, STMN3, STRA6, STX1B, STXBP6, SUGCT, SUSD2, SV2A, SVEP1, SYNDIG1, SYNPO2, SYNPO2L, SYPL2, SYT7, SYTL2, SYTL5, TAGLN, TBX15, TBX2, TBX3, TBX4, TBX5, TBXAS1, TCEA3, TCEAL7, TCF7, TEAD3, TEF, TENM4, TENT5A, TENT5B, TFAP2C, TGFB2, TGFB3, TGFBI, THBS2, THNSL2, THRB, THY1, TIAM1, TIMP1, TIMP3, TIMP4, TLR2, TMEFF2, TMEM100, TMEM108, TMEM116, TMEM119, TMEM132B, TMEM132D, TMEM198, TMEM200B, TMEM26, TMEM8B, TMEM92, TMT1A, TMTC1, TNC, TNFAIP6, TNFRSF11B, TNFRSF19, TNNC1, TNNC2, TNNI1, TNNI2, TNNT1, TNNT2, TNNT3, TOB1, TPBG, TPCN1, TREM1, TRHDE, TRIB2, TRIM55, TRIM62, TRIM9, TRNP1, TRO, TRPA1, TRPC4, TRPV2, TSLP, TSPYL5, TUB, TUBB2B, TUSC3, TWIST1, TXNIP, UBASH3B, UCN2, UNC5C, UST, VANGL2, VASH2, VASN, VAT1L, VCAN, VDR, VEGFA, VGF, VSIG10L, VSTM4, VWA1, WFDC1, WFIKKN2, WNT16, WNT4, WNT5A, WNT5B, YAP1, ZCCHC24, ZFHX4, ZIC1, ZIC2, ZIC4, ZIC5, ZNF135, ZNF154, ZNF385A, ZNF415, ZNF454, ZNF558, ZNF667, ZNF844, ZNF853, ZP1, ZSCAN18

Column: mmc5.xlsx-HUV1-Unnamed_4
Genes (32): ACTN3, ADAM12, ADAM15, AJAP1, BCAM, BCL2, BOC, CADM1, CD34, CD4, CD44, CD93, CDH13, CDH15, CDH5, CDH6, CLCA2, CLDN11, CLDN14, CLDN5, CLDN7, CLSTN2, CLSTN3, COL11A1, COL13A1, COL14A1, COL15A1, COL16A1, COL19A1, COL22A1, COL3A1, COL5A3

Column: mmc5.xlsx-HUV1-Unnamed_5
Genes (32): ADGRG1, CNKSR3, COL6A1, COL6A2, COL6A3, COL7A1, CPXM1, CPXM2, CXCL12, DCBLD2, DDR1, DSG2, ECM2, EFS, EGFR, EMCN, EMILIN1, EPDR1, ESAM, F11R, FAT1, FERMT3, FLRT3, GPNMB, HSPG2, ICAM2, ICAM5, IL32, ISLR, ITGA4, ITGA6, ITGA7

Column: mmc5.xlsx-HUV1-Unnamed_6
Genes (31): AFDN, ITGA8, ITGBL1, JAM2, L1CAM, LAMA1, LAMA2, LAMA3, LAMB3, LEF1, LGALS3BP, LSAMP, LYVE1, MCAM, MEGF10, MFAP4, MMRN1, MPZL2, MYBPH, NCAM1, NEDD9, NEO1, NTM, PCDH1, PCDH10, PCDH12, PCDH18, PCDHGA5, PCDHGC5, POSTN, PRPH2

Column: mmc5.xlsx-HUV1-Unnamed_7
Genes (31): CCN4, PCDH17, PECAM1, PKD1L1, RADIL, RET, ROBO2, ROR2, S1PR1, SCARF1, SDK1, SELE, SEMA5A, SIRPA, SNED1, SOX9, SPON2, SSPN, STAB1, SVEP1, TEK, TGFBI, THBS2, THY1, TMEM8B, TNC, TNFAIP6, TPBG, TRO, VCAN, VWF

Column: mmc5.xlsx-HUV1-Unnamed_8
Genes (20): ACE, ACVRL1, ANGPT1, ANGPT2, APOE, ARHGAP22, CD44, CDH13, CDH5, COL15A1, COL1A1, COL1A2, COL3A1, CSPG4, CXCL12, CXCR4, DLL4, ECSCR, EDN1, EDNRA

Column: mmc5.xlsx-HUV1-Unnamed_9
Genes (18): EGFL7, EMCN, EREG, FGF1, FGF2, FLT1, FOXC2, FOXF1, FOXO1, ITGA4, ITGA7, KDR, LMO2, MEOX2, MYO1E, MYOCD, NOS3, PLXDC1

Column: mmc5.xlsx-HUV1-Unnamed_10
Genes (18): NOTCH4, PGF, PLXND1, PROX1, PRRX1, ROBO4, S1PR1, SCG2, SEMA3C, SEMA5A, SMAD7, SOX17, SOX18, TBX3, TBX4, TGFB2, THY1, VEGFA

Column: mmc5.xlsx-HUV1-HUVEC_HUV1_vs_Pc_monocultures
Genes (860): A2M, ABCA3, ABCB1, ABI3, ABLIM1, ABRACL, ACE, ACKR3, ACP5, ACVRL1, ADAM15, ADAMTS1, ADAMTS18, ADAMTS4, ADAMTS5, ADAMTS9, ADCY4, ADGRF5, ADGRG1, ADGRG6, ADGRL4, ADORA2A, ADORA3, ADPRH, AFAP1L1, AFDN, AGFG2, ALDH1A1, ALDH1A2, ALDH1A3, ALDH2, ALPK3, ALS2CL, AMOTL2, ANGPT2, ANGPTL4, ANKRD1, ANKRD55, ANO2, ANXA3, AP1S2, APLN, APLNR, APLP2, APOL1, APOL3, APOL4, APP, ARAP3, ARFGEF3, ARG2, ARHGAP18, ARHGAP25, ARHGAP27, ARHGAP31, ARHGAP4, ARHGAP45, ARHGDIB, ARHGEF15, ARHGEF26, ARHGEF3, ARHGEF37, ARID5A, ARPC1B, ARRB1, ART4, ASB9, ASGR1, ASRGL1, ATG4A, ATP11A, ATP8B1, B3GNT2, B4GALT5, BACE2, BCAM, BCAT1, BCL2, BCL6B, BEND7, BLM, BMP2, BMP6, BMX, BNC1, BST2, BTK, C15orf62, C1QTNF5, C1QTNF6, C1orf115, C1orf21, C2CD4B, C8orf44-SGK3, CABLES1, CACNG6, CACNG8, CADM3, CALCRL, CALM1, CAPN11, CARD10, CARD11, CARD8, CARMIL2, CASP10, CASP12, CASP4, CAVIN1, CAVIN2, CBX2, CCDC69, CCDC71L, CCDC85A, CCDC88C, CCL14, CCL2, CCM2L, CCN1, CCN2, CCNJL, CCRL2, CD109, CD200, CD34, CD40, CD55, CD58, CD93, CDC14A, CDH13, CDH5, CDK17, CDSN, CDYL2, CEMIP2, CENPF, CEP68, CERS1, CETP, CFI, CFP, CGNL1, CHN2, CHST1, CLDN14, CLDN3, CLDN5, CLDN7, CLEC14A, CLEC1A, CLMB, CLSTN3, CMIP, CMTM3, CMTM7, CNKSR3, CNRIP1, COBLL1, COL17A1, CPA3, CPNE2, CPNE5, CPNE8, CPXM2, CRACD, CRACDL, CRIM1, CRIP2, CRISPLD1, CRTAC1, CSF2RB, CSGALNACT1, CTXN1, CXCL16, CXCR4, CYB561, CYP1A1, CYTL1, CYYR1, DAPK1, DBNDD1, DCHS1, DENND11, DENND3, DEPP1, DGKD, DGKE, DHH, DHRS3, DIAPH2, DIPK1B, DIPK2B, DKK2, DLL1, DLL4, DMRTA1, DMTN, DNAH8, DNASE2, DOCK4, DOCK6, DOCK8, DOCK9, DOK3, DOK5, DPYSL3, DRC11, DYNLT5, DYSF, E2F8, EBPL, ECSCR, EDN1, EFEMP1, EFNA1, EFR3B, EGFL7, EHD4, EIF2B2, EIF4EBP1, ELF1, ELK3, ELMO1, ELMOD1, EMCN, ENPP4, ENTPD1, EOGT, EPB41, EPB41L3, EPB41L4A, EPHB1, EPHB4, EPOR, EPS8L1, ERC2, ERG, ERV3-1, ESAM, ESM1, ETS1, ETS2, EXOC3L1, EXOC3L2, EXOC6, F11R, F2RL3, FABP4, FABP5, FAM107A, FAM107B, FAM110D, FAM124A, FAM124B, FAM167B, FAM174B, FAM219A, FAM221A, FAM241A, FAM78A, FERMT3, FES, FGD4, FGD5, FGF16, FIGNL1, FIGNL2, FKBP1A, FLI1, FLNB, FLT1, FLT4, FMNL3, FOXO1, FRMD3, FRMD4B, FRMD5, FRY, FSBP, FUT1, FXYD5, FZD4, GAB2, GABBR2, GARRE1, GASK1B, GATA2, GATA3, GATA6, GBGT1, GBP2, GCH1, GCKR, GCNT2, GDF3, GDF6, GDPD5, GFOD1, GFOD2, GIMAP1, GIMAP1-GIMAP5, GIMAP2, GIMAP4, GIMAP6, GIMAP7, GIMAP8, GINS3, GLCE, GMFG, GMPR, GNA14, GNG11, GNGT2, GPIHBP1, GPR143, GPR160, GPR4, GPRC5B, GPX3, GRAP, GRAPL, GRB10, GRB14, GRPEL2, GSDMC, GSTM1, GSTT1, GUCY1A1, HAPLN3, HBEGF, HCLS1, HECW2, HES2, HHEX, HHIP, HID1, HIP1, HIP1R, HLA-E, HLX, HMCN1, HOMER3, HOPX, HOXA10, HOXA11, HOXA3, HOXA5, HOXA6, HOXA7, HOXA9, HOXB7, HOXD1, HOXD3, HOXD4, HOXD8, HOXD9, HPSE, HS6ST3, HSPA12B, HSPG2, HTR1B, HTRA3, HYAL2, ICA1, ICAM2, ID3, IFI27, IFNAR2, IGF1, IL15RA, IL18BP, IL27RA, IL32, IL33, IL33R, IL3RA, IL4I1, IL6ST, INKA1, INPP5D, INSR, IPO11, IQCJ-SCHIP1, IRAK2, ISG20, ITGA5, ITGA6, ITPKB, ITPR3, IVNS1ABP, JAG2, JAK1, JPH3, KANK1, KANK3, KCNC4, KCNJ2, KCNK1, KCNK6, KCNN3, KCTD12, KDM7A, KDR, KIAA0040, KIAA1549L, KIAA1671, KIF19, KIF26A, KIT, KLF2, KLHL13, KLHL3, KLHL6, KLK6, KRT19, KRT7, KSR2, L3MBTL3, LAMA3, LAMB4, LAPTM5, LBH, LDB2, LDLRAD2, LEFTY2, LGALS9, LHX6, LIMCH1, LIMK2, LIMS2, LIMS3, LIPG, LLGL2, LMO2, LMTK1, LONRF3, LPCAT2, LRRC37A, LRRC70, LRRC8B, LRRC8C, LRRK1, LTB, LUZP1, LXN, LYL1, LYN, LYPLA1, LYVE1, MAFF, MAGI1, MALL, MANSC1, MAP1S, MAP3K11, MAPK11, MARCHF3, MARCHF4, MCAM, MCTP1, MECOM, MEF2C, MEGF6, MEIS2, MERTK, MFNG, MFRP, MFSD6, MGAT4A, MGP, MGST2, MID2, MLKL, MMP1, MMP10, MMP15, MMRN1, MMRN2, MOV10L1, MPZL2, MPZL3, MRPL15, MSRB3, MTARC1, MTSS1, MX1, MYCN, MYCT1, MYEF2, MYLK2, MYO1D, MYO1E, MYO5C, MYRIP, MYZAP, N4BP3, NBEAL2, NDRG4, NDST1, NEDD9, NFATC1, NFIB, NHERF2, NHSL3, NLGN1, NLRP1, NLRP14, NLRP2, NNMT, NOD1, NOS3, NOSTRIN, NOTCH4, NOVA2, NOX4, NPDC1, NPR1, NR3C2, NR4A1, NR5A2, NRARP, NRCAM, NRG3, NRGN, NRP2, NRROS, NSG1, NUAK1, NUDT14, OAS1, OAS2, OAS3, OIT3, OSBP2, OSBPL10, P2RY2, P3H2, PALD1, PALMD, PANX2, PARP12, PARVB, PCDH1, PCDH10, PCDH12, PCDH17, PCDHAC2, PCSK1, PCSK6, PDE2A, PDE4B, PDE4D, PDGFB, PDGFD, PDIA5, PDLIM1, PECAM1, PFKP, PGF, PHACTR1, PHEX, PHF10, PHOSPHO1, PHYHIP, PI16, PIGZ, PIK3C2B, PIK3CG, PIM3, PIR, PKD1L1, PKHD1L1, PKIA, PKN3, PLCB2, PLCG2, PLCL1, PLD1, PLEKHG1, PLEKHG5, PLLP, PLS1, PLVAP, PLXNA2, PLXND1, PMCH, PNMA2, PNP, POC1B, PODXL, POP1, PPM1F, PPP1R13B, PPP1R16B, PPP1R3B, PRCP, PRDM1, PREX2, PRICKLE1, PRKAG2, PRKAR2B, PRKCH, PRKD2, PRKX, PRMT2IP, PROCR, PROX1, PRR29, PRSS3, PRTG, PRXL2A, PTGS2, PTP4A3, PTPN14, PTPRB, PTPRD, PTPRE, PVR, RAB3B, RAB3D, RAC2, RAI14, RALA, RALGAPA2, RAMP2, RAPGEF1, RAPGEF2, RAPGEF3, RAPGEF4, RAPGEF5, RASAL3, RASGRP3, RASIP1, RASSF2, RASSF9, RCAN1, RELT, RESF1, RFK, RFLNB, RGCC, RGPD6, RGS5, RHOJ, RHPN1, RILPL2, RIMKLB, RINL, RIPK3, RNASE1, RND1, RNF103-CHMP3, RNF122, RNF144B, RNF19A, ROBO4, RORA, RP1L1, RPH3AL, RPP25, RPS10-NUDT3, RPS6KA2, RPS6KL1, RUNX1T1, S100A16, S1PR1, SAMD12, SAMD5, SAMSN1, SASH1, SCARF1, SCHIP1, SCN8A, SCUBE1, SEC14L1, SEL1L3, SELE, SEMA3F, SEMA6B, SERPINB1, SERPINB8, SERPINB9, SH2D3C, SH3BP5, SH3TC1, SH3TC2, SHANK3, SHE, SHROOM2, SHROOM4, SHTN1, SIAE, SIGIRR, SINHCAF, SIRPA, SIRPB2, SKAP2, SLAIN1, SLC12A2, SLC12A7, SLC16A13, SLC17A9, SLC18B1, SLC29A1, SLC2A6, SLC35F2, SLC38A1, SLC39A14, SLC43A3, SLC44A1, SLC44A5, SLC4A11, SLC7A1, SLC7A7, SLCO4A1, SLFN11, SMAD1, SMN2, SNCA, SNCAIP, SNCG, SNRK, SORBS1, SOX13, SOX17, SOX18, SOX7, SP6, SP8, SPAG1, SPINT1, SPNS2, SPOCK1, SPR, SPTA1, SPTBN2, SPTBN5, SPTLC2, SSH2, ST3GAL6, ST6GALNAC3, ST8SIA4, ST8SIA6, STAB1, STEAP1, STK32B, STX11, STXBP2, STYK1, SULF1, SULF2, SULT1B1, SUN2, SVIP, SWAP70, SYBU, SYNGR2, SYNPO, TACC1, TACSTD2, TAL1, TAMALIN, TBC1D3, TBC1D3C, TBC1D4, TCF15, TCF4, TCHH, TDRD10, TECPR1, TEK, TESC, TFEC, TFPI2, TGFBRAP1, TGM2, THBS1, THSD1, THSD7A, TIE1, TINAGL1, TIPE1, TIPE3, TLE2, TLE6, TLL1, TLNRD1, TM4SF1, TM4SF18, TM6SF1, TMC7, TMCC3, TMEFF1, TMEM102, TMEM131L, TMEM144, TMEM150C, TMEM163, TMEM255B, TMEM44, TNFAIP1, TNFRSF11A, TNFRSF25, TNFRSF4, TNFSF10, TNFSF15, TNFSF18, TNFSF4, TNIK, TNS1, TNXB, TOP6BL, TPD52, TRIB3, TRIM25, TRIM47, TSPAN12, TSPAN13, TSPAN15, TSPAN18, TSPAN8, TST, TTC13, TUBB6, UBE2J1, ULBP2, UNC13D, USHBP1, USP31, UTRN, VANGL1, VASH1, VEPH1, VIP, VSIG2, VWF, WDFY4, WSCD1, WWTR1, YPEL2, ZC3H12C, ZCCHC2, ZDHHC13, ZDHHC14, ZDHHC21, ZFPM2, ZNF117, ZNF185, ZNF366, ZNF438, ZNF467, ZNF521, ZNF618, ZNF704, ZNF710, ZNF792, ZSCAN16, ZSCAN31, ZSWIM4
